Gene lists read by software from the paper's tables and supplementary files (Rummagene). Names were converted to human gene symbols, whatever the organism studied; row order is not kept.

Genes (5): APOE, CELSR2, NECTIN2, APOC1, TOMM40
Column: v1.xml-Table_2-Unnamed_16

Paper: PMC9974591
